Gene lists read by software from the paper's tables and supplementary files (Rummagene). Names were converted to human gene symbols, whatever the organism studied; row order is not kept.

Genes (5): PEX12 PEX1 PEX6 PEX10 PEX26
Column: v1.xml-Table_2-Gene

Genes (7): PEX6 PEX5 PEX10 PEX1 PEX26 PEX12 PEX2
Column: v1.xml-Table_3-Gene

Paper: PMC2649967
